Gene lists read by software from the paper's tables and supplementary files (Rummagene). Names were converted to human gene symbols, whatever the organism studied; row order is not kept.

Genes (7): THBS1 VWF IL6 TF MMP9 ANGPT1 VEGFA
Column: bjc2011154a.nxml--Unnamed_0
Caption: and prostate cancer: 7. Samples were only taken from one of the research sites. **Table 4**  Plasma angiogenic marker dataANG-1ANG-2IL-6M30MMP-9sEselTFTSPVEGFVWF

Paper: PMC3111194
